Gene lists read by software from the paper's tables and supplementary files (Rummagene). Names were converted to human gene symbols, whatever the organism studied; row order is not kept.

Genes (1387): MPHOSPH10, DHX57, PDE4DIP, AGA, DNAJB4, RBM12, VAT1, TMEM108, KBTBD6, AKTIP, RIPOR1, CHRM2, GABBR2, CORO6, EDEM2, PCDH7, STOML1, ADAMTS10, VEPH1, SPOCK1, TNFAIP6, SENP2, IL17RC, BNC2, CCP110, SMC4, ZNF596, QPCT, ZNF43, KIF15, SGO2, NOP56, MTURN, CYB561D2, TFAM, PUS3, MTFR2, HOXB6, SMIM10, ADAMTS2, WDR43, PLXNB1, CEP15, TMPRSS4, SPIB, TMEM79, SMC3, CAMK1G, ZNF644, MISP3, GSTCD, AQR, FLRT2, SAXO4, LMTK3, RANBP1, ZBTB9, WDCP, SPATA22, LRRC15, HOXA5, NUP160, ZNF697, PDS5B, BMERB1, RENBP, RNASEH2A, CCL2, WDR3, EEF2, STAP2, ARHGAP25, C1orf56, DPF3, ZNF776, TBKBP1, SHC3, THEM6, RRAGC, SEMA6B, DEPDC7, GPR180, GPBP1L1, DTNBP1, CLEC2B, ROR1, DNMBP, DDX11, SPRY1, CUL4B, LSM6, TRIM7, PRKAR2B, GTPBP6, TACC3, STEAP1, DDX31, SPG7, EDNRA, NR2F6, CD79A, NHS, MFNG, MCUB, ZNF347, COMMD10, AXIN2, NBN, TGFB3, POLR1A, ZFAND6, SRFBP1, SUOX, RAB22A, PDGFRB, ASPNAT, FYRD1, STYK1, RASGRF2, INHBB, AHDC1, PPM1N, WNT16, HTRA3, HAGH, INSYN2B, HAVCR2, N4BP2, LRRN4, CKMT2, LYVE1, TMEM184A, LIMD2, SLC45A1, MAN2B2, PLPP7, PIGA, RSPO3, NUP35, ZNF432, ZER1, LRP3, PCDHGB3, DBI, CCNA1, COL9A2, SMIM1, RPL13A, BDKRB1, PCBP4, NAA38, SLC25A18, RAB3D, ZNF689, ADAM28, LRCH2, ACER2, COQ10A, FZD8, PROCR, PDE7B, ACAD9, MCM8, SNX33, APOE, MT-ND4, TRADD, PAGR1, CHPT1, OBI1, POLG2, CPM, GLRX, SPTBN4, IL17D, FBXO6, SLC25A34, PPP1R26, PSMD1, RADIL, CNPPD1, ZNF124, C5orf24, CCDC69, PDE5A, BSCL2, C2orf69, SHQ1, EPS8L2, MSRB1, TMEM167A, TLCD1, SPMIP1, NREP, FBXL8, CFDP1, LRR1, C5orf34, DUT, CCNF, DDX28, MOB3C, RCC2, PIK3R4, OTUD6B, ATR, NAPRT, DCUN1D2, FAM117A, PTGES3, GATA2, JMJD4, PABIR1, ARHGEF17, LRRC58, DICER1, ADPRHL1, GTF3C6, PDLIM4, SMIM10L1, ADPRH, CALHM5, TBX5, KIF23, CPT1C, FAM171A2, ISCA1, ERICH5, MTRF1, PRIM1, SNX21, DUSP22, EPM2AIP1, TP53I13, ASAP2, C1orf54, DPY19L1, MEF2A, DEK, PHIP, ARL4C, FAM193B, ELN, STARD10, C12orf57, UBXN11, NECTIN2, PCCB, COL15A1, RAP1GAP, CAMK2B, ADAM33, USP1, KIF11, EEF1E1, ZNF678, SRGN, PGR, TRIM29, CHST12, ABO, DENND3, NCOA6, ANO8, GALNT12, BEST1, EPDR1, JAM2, PARPBP, TMEM101, FKBP1B, LDAF1, MIS12, CHST10, SPSB3, PRC1, TRIM58, BRCA2, ARHGAP18, PPP1R16A, HSD17B1, ATP13A3, PAX9, TFAP2A, IGFBP5, SNAPC2, BCL7C, NCK2, CCDC88B, WDHD1, TRIM61, XIRP1, PLA2G4A, PRPSAP1, CCDC85C, DSCC1, RORB, ADH1B, LUM, BCAS2, ZNF230, ZG16B, TNXB, ATP7A, NUP37, RILPL2, TASOR2, BAD, HLA-B, CRABP2, FOXC2, PRRX2, S100A12, RNF44, FRMD4A, PLD2, ESF1, LTBP1, TSLIG3B, UTP4, PALM, TBX4, GGT5, PABPC5, EVPLL, NPTX1, DHX35, LGALS1, TIMM21, RNF208, MCC, CA13, TRDMT1, FANCM, SAMD14, NPAT, FOXF2, COA7, CACFD1, AP5M1, FANCD2, CAPG, LARGE2, ICMT, KLF4, UBXN1, HSBP1L1, ZNF587B, MT1A, RSRP1, BATF3, NEXN, FNDC10, FRMD5, BLACAT1, NUF2, FBN1, PTBP2, DPYSL3, ZNF394, ATG4C, NOXO1, MAP9, IKBIP, IL13RA1, RNF144B, ENTPD2, TESK1, PRRX1, SYNGR2, ITFG1, HAUS6, IRF5, ZNF721, CPAP, WDR81, MELK, FUNDC1, ABCC6, NOM1, PTOV1, CHRM4, GIPC3, TSN, TP53INP1, PLEKHF1, LEMD2, DOK6, MMP24OS, PPP1R14A, ALYREF, GGT6, PGM2, BORA, ALG14, CDCA3, MEDAG, REP15, OSBPL1A, DTX4, RACGAP1, LTN1, HOPX, ZNF829, ESPL1, RPH3AL, LRRTM2, PAPPA, GORAB, TEX10, MARCHF10, EBI3, PGP, RBPMS2, ZNF17, HOXB2, TRNP1, BACH2, TLE5, FABP3, SFXN2, FMN2, FKBP11, SPDL1, PRP4K, HMG20B, GTF2IRD1, IRF7, STXBP1, SERPINB7, ABCA9, WASHC1, UGT1A6, ZNF507, TTC17, AIP, SH2D5, THBD, HACD1, GREM2, ZNF440, HJURP, SYT5, NUDT2, ZNF283, KCTD17, SLC17A5, NMI, SOD3, ZNF844, INTS2, TBC1D4, TMEM201, CEP85L, FAM107B, LNPK, CDON, P4HA3, EPPK1, WWTR1, NDP, PCBD1, CHMP1B, KRT14, SCUBE2, RPP40, HMBOX1, PNRC1, ZC3H4, SEPHS1, KDM8, ZNF736, SPON2, DHX36, HROB, AK7, MORN3, MDN1, CSTA, MND1, CREG2, RAB6A, RHBDF2, TEAD3, SMYD4, MXD4, CSE1L, DYRK1B, LAMTOR4, PLEKHM1, AGTR1, KLHL5, EME1, HBP1, PRR19, PDZRN3, GTF3C4, ERBB2, DHFR2, TNFRSF21, MYCBP, QSER1, SMO, ZNF823, SUN1, OPTN, TMEM117, NCBP1, AR, BAIAP2, TMC6, KIF20B, MALRD1, FXN, ATOH8, MGAM, PTGER1, RHBDF1, SPC24, STARD8, PRRT3, DCP2, CRIM1, DOCK7, FAM120C, ULK1, DDX55, ZNF85, CPNE3, GDAP2, PPP1R15A, PCDHGA11, CLIC4, ZNF483, XRCC3, ATP8B2, NUDT4, TSTD1, EXOSC2, WDTC1, CLDND2, SETMAR, CTNNBIP1, LRCH4, SLC9A8, MAT2A, MICU2, LRRC37B, ZNF92, PYGO1, CLIC3, HERPUD2, PRICKLE2, PPP1R35, RUBCNL, EID2, CST1, MINK1, UNC5C, ADAMTS4, KCNE4, LRRC61, GIPR, SEMA3F, TRIM59, TZMP1, ZNF614, CREB5, CCDC138, ZCCHC24, ORC5, RIOK2, EVC2, MAGEF1, CDCA8, MPP1, CSTF2T, AMDHD2, METAP2, RB1, ZDHHC14, CCDC136, MTMR9, DRAXIN, NASP, KIF3A, A2M, PBK, RCAN2, MRPL17, BET1, IGF2BP1, HECW1, SMAD7, FBXO10, DTD1, PRDM6, MTHFD2L, GJD3, C3orf70, RSPH3, KSR1, CACNA2D1, SEMA5A, HEATR1, PLA2G3, VIM, SMOC2, CCNO, GDNF, TNFSF4, XRCC4, RBM33, TCF21, SERTAD3, KATNB1, CBLC, NCR3LG1, ATP12A, FGF7, RASSF8, CHAF1B, METTL25, SPON1, PDE3A, DDR1, KNTC1, SPTLC2, EXTL2, UBALD1, UBE2V1, SLC41A1, COL10A1, OMG, ATXN1, CLIP4, TTLL7, KIF24, ZNF540, FAS, CDC42EP5, CASZ1, LSM5, RUNX1T1, UBE2H, CASS4, ARL5A, CDC14B, CD40, PNPT1, PWWP2B, SLC25A46, CENPL, CENPU, CABLES2, ADPGK, MNMIP1, OLFML2B, PRR16, NFKBIZ, CEP43, PARD6G, HYAL3, PTGER2, CYTH3, LMTK1, SMARCD2, CHAC2, NEIL3, B3GALT1, PLA2G5, B3GLCT, SHF, CHM, SFXN1, KRT5, KATNAL1, SUPT16H, TRMT10A, MNT, PLEKHA6, WDR36, MTBP, KCNMA1, BRD4, UBR7, PAK1IP1, CHD1, ARHGAP45, FMNL1, PIGV, CAV1, HOXB5, ZNF688, ARHGEF28, MT-ND2, ZSCAN12, MED6, AMMECR1, PTPRN, MT-ND1, MEX3A, C18orf54, CSTPP1, CARHSP1, DLG3, GLMN, GRAMD1A, S100P, RPA4, RHBDD2, TRNT1, CROT, DEGS1, FAM216A, TGFB1, PCDHGA9, CCN2, FAM124A, ZNF524, PPL, MOV10, HECW2, UCHL5, MIS18A, ABCC9, C1RL, WIPF1, RASL12, WDR90, ISOC2, PROB1, RTL8B, MMRN2, CADPS2, GCHFR, CRNKL1, RECQL4, NTF3, NECTIN3, CDC7, KPNB1, MAD2L1, YAE1, USP20, HMGN5, ZNF850, S1PR2, BLTP3B, CADM4, DCLK1, NTNG2, KANK2, THOC6, FNDC11, LPAR2, IFT25, CENPX, THUMPD2, NAA40, COL14A1, SHROOM3, CLIC6, SEC23IP, TNFRSF1B, CEP295, HAUS3, B3GALT4, DNAJC12, RAD1, KRTAP1-5, LMBR1L, ALPK2, ZNF597, ZIK1, HOXA6, RPP25, TEDC2, CRYBG2, NHERF2, POP4, LIN9, ZNF717, SWI5, CSMD1, FEM1B, ZC3H11D, STARD9, VRK1, HERC5, CACNA1H, TP73, CIART, MT-ND4L, NKX2-1, MYO19, XPNPEP2, ZBTB12, INCENP, CINP, TMEM167B, HPCAL1, FUT3, ZNF813, GDA, CWF19L2, LPAR5, PLCXD2, CHTF18, CD34, S100A14, MRPS31, FASTKD2, HAT1, ZNF486, CCDC89, PHACTR3, XYLB, PPIP5K1, TMEM45A, ITGA4, CCDC3, TEX30, SMC2, NEFH, NOX4, STING1, CRYBA2, FMO2, UAP1, ECT2, ZNF675, SLC35D1, DNPEP, ERI2, LNP1, RANBP2, DCK, RSAD2, ANKEF1, DGKQ, EVA1B, TNIP3, ZC3HAV1L, UBAC2, NR2F1, SPRN, DDX20, TIMP2, SYTL2, TRAK2, RASSF5, ARHGAP11A, IKZF4, YPEL5, LRRN3, GAL3ST1, FANCC, PFDN4, SLC6A12, LRRC17, PDE4B, ZNF804A, ISLR, GLRB, EXOC6, CBX6, POLD3, ANKRD9, MSH6, PKN2, RIC8B, COPS3, PTPRU, RAB4B, FASTKD3, CNNM2, PPT2, FCHSD1, GCFC2, MT-CO2, PTX3, SQSTM1, ADCY1, WNT1, CDC27, ST6GALNAC3, CENPV, KIF14, KCNN1, LOXL2, PLA2R1, JAM3, SSTR2, SRCAP, TCOF1, GPSM1, MT-CO1, ZNF724, NCOA7, CDT1, MTARC1, GDAP1, XBP1, KLF8, C1orf216, MED7, KLF5, COMT, SACK1D, TNC, SLC39A8, NUP62, KLF10, ARMCX1, ZNF860, BTBD8, PPIL1, PDGFRA, MTSS1, KDM4A, IAH1, ATP2B4, TLL1, KIAA1755, FBXL12, SIDT1, TTC4, PRICKLE1, ARHGEF40, IPO9, ACHE, GNG2, SH3TC1, WDR13, GNG4, NOC3L, DNAJC22, PYCARD, SNX24, SPINT2, TIAM2, PIK3IP1, SCN7A, NYNRIN, USP37, MYH15, PRKG2, OSBPL2, ASPN, HCFC2, ZNF569, SLC2A5, CCDC186, VPS39, GAS6, PODNL1, INAFM2, CCNA2, PTPN6, UCHL3, BICC1, CIMAP1B, SS18L2, LMCD1, NAA50, CD14, EIF1, MMP16, LYRM1, MTARC2, GMEB1, SFXN5, PPP6C, PIK3R3, ZC3HC1, CATSPERT, PDE2A, DSG3, PYCR3, WDR4, STAMBPL1, CENPE, EEPD1, DMPK, ABCD1, KRT23, TNS1, MAPK3, TBC1D30, SGO1, CASP8AP2, OTULINL, RWDD2A, NF2, RESF1, STK32C, STRIP2, ZNF551, ANKIB1, PTK6, ADCY6, NRG1, MTERF1, BLNK, DNASE1L3, TIMELESS, EARS2, PI4K2B, FAABTP, ADRA2C, POLD1, NOTCH3, PIGL, PSD, HOXA3, CDC42BPG, IL4I1, USP14, PSMB2, CHRDL1, CRYAB, RPS3, SFT2D2, KIF18B, KIF17, PASK, USP15, ICA1, ZEB2, TELO2, GPAM, INPP4A, ENTPD4, PLAGL1, LTV1, EVPL, SBF1, EEF1AKMT1, TMEM26, TBC1D20, BMS1, VCAM1, RASSF9, NAP1L3, LRRC8C, PLCD3, PRSS8, MLX, SLC8A1, DCPH1, ZNG1B, GEN1, ASPM, NACAD, MBD6, SLC6A16, CDH26, RAD51D, MELTF, FSD1L, HOMEZ, SRSF1, ABAT, NCAN, TOP2A, NAA15, PLD1, SNTA1, SLF1, ZNF75A, SPATA33, RPF2, ABHD14A, PLPP1, NOL9, NDC1, APLN, SKA1, KRT17, HOXB7, WFDC1, DENND10, MOSPD3, IRX3, EXO5, IER2, CTSD, TCEAL1, HSPB3, KNL1, DCAF13, EMSY, FANCI, ZBTB7A, PROCA1, PLCL1, IL10RA, MYCL, CORIN, RANBP9, PLAA, TSLIG3A, UBE2C, CCDC157, MILR1, RPAP2, SLC45A3, ADAM23, BICDL2, SLC35D2, ZNF292, SKP2, TMEM256, MATN2, ZNF654, INTS5, NFKBID, GRINA, QSOX1, UHMK1, ZNF594, DDR2, METTL21A, PBX4, SYNJ1, ANKZF1, ARHGEF10L, TMEM125, KLC3, CD55, DDAH2, RANBP17, RPL22L1, IMMP2L, SLC44A2, HR, STAG1, ERCC5, RAC2, CNOT12, MROH6, LYRM2, BCAT2, PLCD1, PLEKHG6, MKI67, RAET1E, LARP1B, ELMOD2, CCN4, SUCO, EIF2S1, CASP4, FAM229A, FAM167B, NPC1, CCDC184, MTMR11, TNK2, HID1, VSTM4, PDK4, GRIN2A, LRRC40, SLC35B4, SLC16A7, OSBPL7, GPR137C, CEBPA, TPX2, COX6B2, PSMA4, AVPI1, SIRT1, PUDP, BAIAP2L2, UNC119, RPL10, OASL, PSMB8, UTP15, TRIM17, RBM28, IGF2BP2, LSG1, ADAMTS3, KIF26A, BTG2, MXRA8, PRR5L, PTBP3, LARP4, TSNAX, AGPS, MT1M, ATF6B, FOXN1, AGPAT5, ADAMTS12, KIFC2, HAND1, ALMS1, FAM131C, FHOD1, ENPP2, PDE9A, ATG4A, PNPLA2, ATRIP, FAM217B, NUP93, IFNLR1, MRE11, TNFSF12, IFIT2, TYW3, DPY19L4, BCLAF1, TFDP1, B4GALNT3, TMEM100, SLC36A4, RLF, LDAH, SCRN3, SOX5, SLC25A23, ABCE1, HSP90B1, BEND3, IFFO2, CEP55, RBM45, FARSB, SRRD, ZNF66, HCLS1, TEDC1, BUB1B, RRP1B, WTIP, PRKACB, NOTCH4, EIF4E, CLDN6, TMEM43, IMP3, SH2D6, ZDHHC6, SHOX2, NUP54, RARRES2, STX1A, ZNF668, CCDC163, GPR85, NUCB1, HBEGF, PPP2R2C, SYNPO2L, AARS2, WDR59, RPA1, SETD6, NLRX1, LEF1, MSANTD2, PIGW, TIMM44, FIG4, WDR89, CASTOR2, TWSG1, EXOSC10, ZNF669, LIG1, SALL3, PCDHGB6, APH1B, POPDC1, NDC80, MGARP, RNPEPL1, IFIT3, KLF3, FTL, TFDP2, CLCN4, TRIM23, C21orf58, PDE10A, RAI1, C10orf88, EML1, HAUS5, SLC35A1, GOLGA2, ARHGEF2, MMP12, CENPP, XXYLT1, LIF, PPAT, NUFIP1, PITX1, MAP3K10, VIRMA, PRXL2C, TMEM170B, BNIP3L, CNPY4, IRX1, LIMS2, GPR108, CSRNP2, KRT16, HSPB1, ARHGAP27, SCCPDH, SRSF6, HGF, GCNT1, FANCB, BHLHE41, PLXNC1, FAM20C, RNF111, BEX4, GLYATL2, C1D, SIKE1, BUB1, CD248, CCDC9, CDK17, RPIA, TOB1, ITGB3BP, ADCK5, PLCB2, CMTR2, TRPC6, ADRB1, PUS7L, G0S2, ARHGEF16, ZKSCAN3, ATP2A3, RAET1G, IFI27L2, SLC9D1, SOX7, IP6K3, SRPX2, ZNF48, GMFB, GJA1, GTF2H2, HADHB, UBXN8, MIER3, HS3ST3B1, DHRS2, SSTR1, EPB41L3, FAM117B, PLK5, SPATA13, MARK4, AP1S3, PUM3, BRCC3, CNTLN, ERI3, MLYCD, DPP4, NUP107, NUP205, SYPL2, SMARCA5, WDR45, RGS16, SYDE1, ABHD8, RGMB, ALG10
Column: jciinsight-8-154719-s048.xlsx-1632_DEG_at_t_18h_in_NHBECC-Unnamed_4
Caption: Supplemental table 1

Genes (27): IL1A, FCER1G, NFKB1, BRAF, BMP4, IL1R2, BMPR1B, BMPR1A, GHR, NGF, MAP3K1, IL18, TNIP1, IRAK3, FGFR2, IL1B, NFKB2, MAPK8, TNF, CARD10, IL1RN, PDGFRA, RELB, MAP2K7, EIF2AK2, CARD11, IL36G
Column: jciinsight-8-154719-s050.xlsx-IPA_1599_Top_Canonical_Pw_NFkB-2000-2022_QIAGEN_All_rights_reserved; jciinsight-8-154719-s050.xlsx-IPA_1599_Top_Canonical_Pw_NFkB-Unnamed_2
Caption: Supplemental table 2

Genes (94): GNG11, BMP8B, SEMA3E, NFATC1, FZD10, CDK5, ACE, NTN1, RASD2, MAPK3, EFNB1, ADAMTS12, VEGFB, ITGA4, SHANK2, MMP9, PRKD1, NTF4, NTN4, RASD1, ADAMTS4, FZD5, TUBA4A, PXN, PRKCA, PRKCH, WNT1, ERBB2, SEMA6C, ABLIM1, TUBB4B, ZNF875, SEMA4F, TUBA1C, PLCD4, FES, GNG4, PLXNB3, GLIS2, ADAM9, GNA15, NTNG1, EPHA2, PPP3CC, MMP12, BMP6, EFNA2, WNT5B, ROBO1, WNT9A, TUBB6, SEMA7A, RAC3, PDGFB, EPHB6, PRKCQ, CFL1, RTN4, MMP25, CDC42, PDGFA, MYL6, GNAT1, BMP8A, PAK1, ADAM28, GNAI1, WNT10B, GDF7, FYN, ADAMTS5, RHOD, WNT7A, EFNA5, EPHA1, BMP1, AKT2, PRKCZ, MYL12B, PRKAR1B, WNT5A, ADAMTS7, FZD2, PFN2, RRAS2, EFNA3, NRP2, GNAZ, PLCD1, ARPC1A, MET, GNAL, PLXNA1, VEGFA
Column: jciinsight-8-154719-s050.xlsx-IPA_2730_Top_Canonincal_Pw_Axon-2000-2022_QIAGEN_All_rights_reserved; jciinsight-8-154719-s050.xlsx-IPA_2730_Top_Canonincal_Pw_Axon-Unnamed_2
Caption: Supplemental table 2

Genes (36): RHOB, NFKBID, VCAM1, WNT9A, MAPK12, MYLK2, CALML5, IRAK3, IL1A, WNT7A, CCL2, VEGFC, ITGA2, TGFBR2, CEBPB, PIK3C2B, GLIS2, GLI2, RHOJ, ACVR1B, MYC, FZD1, TGFBR3, CACNA1C, IL33, RHOBTB2, TTN, FGFR1, CDKN1B, PTCH1, FOS, RHOT1, CCN2, SMAD3, TRADD, WNT16
Column: jciinsight-8-154719-s050.xlsx-IPA_1364_Top_Canonical_Hepatic-2000-2022_QIAGEN_All_rights_reserved
Caption: Supplemental table 2

Genes (37): VEGFC, PIK3C2B, RHOBTB2, CALM3, WNT9A, FGFR1, TRADD, IRAK3, ACVR1B, CDKN1B, GLI2, VCAM1, FOS, RHOJ, SMAD3, MAPK12, TGFBR3, CACNA1C, MYLK2, CCL2, WNT16, RHOB, MYC, TTN, NFKBID, CCN2, ITGA2, IL33, IL1A, GLIS2, CEBPB, WNT7A, FZD1, PTCH1, CALML5, TGFBR2, RHOT1
Column: jciinsight-8-154719-s050.xlsx-IPA_1364_Top_Canonical_Hepatic-Unnamed_2
Caption: Supplemental table 2

Genes (6): LIG1, MRE11, RPA1, BRCA2, NBN, GEN1
Column: jciinsight-8-154719-s050.xlsx-IPA_1632_Top_Canonical_DNABreak-2000-2022_QIAGEN_All_rights_reserved; jciinsight-8-154719-s050.xlsx-IPA_1632_Top_Canonical_DNABreak-Unnamed_2
Caption: Supplemental table 2

Paper: PMC9977429 (part 6 of 6)
